Paper: PMC11937657
Gene lists read by software from the paper's tables and supplementary files (Rummagene). Names were converted to human gene symbols, whatever the organism studied; row order is not kept.

Column: mmc1.pdf-1-Unnamed_2; mmc4.pdf-8-Unnamed_2
Genes (5): ABCB4 MYO5B NR1H4 TJP2 ZFYVE19
